Paper: PMC9660254
Gene lists read by software from the paper's tables and supplementary files (Rummagene). Names were converted to human gene symbols, whatever the organism studied; row order is not kept.

Column: fpubh-10-1003002.nxml--Unnamed_0
Caption: model for UC. Details of these biomarkers in patients with UC are presented in **Table 4**  Details of genes in diagnostic modelAQP8CLDN8HMGCS2DEFB4AMMP3
Genes (5): AQP8, CLDN8, DEFB4A, HMGCS2, MMP3
